Paper: PMC10614365
Gene lists read by software from the paper's tables and supplementary files (Rummagene). Names were converted to human gene symbols, whatever the organism studied; row order is not kept.

Column: 13059_2023_3087_MOESM5_ESM.xlsx-enCRISPRi_designed_gene-Table_S4_Curated_melanoma_essential_candidate_genes_from_high-throughput_screening
Caption: enhancer disruption within melanoma HRRs, we performed a CRISPR interference (CRISPRi) screen on the A37**5**  Additional file 5: Table S4. Curated melanoma essential candidate genes from high-throughput screening
Genes (184): ACTN4, AKT1, AKT2, AKT3, AMOTL2, ANP32B, ARHGEF1, ARHGEF19, ARHGEF2, ARHGEF3, ARHGEF9, ARID1A, ARIH1, ARIH2, ASCL2, ASCL4, BCAR3, BCL2A1, BRAF, BTK, C9orf72, CAND1, CCNC, CCND1, CDK4, CDK8, CDKN2A, COQ2, CRB2, CRKL, CRX, CST3, CUL3, CUL5, DCUN1D3, DUSP6, EBF1, EGFR, ERAS, ERBB4, ESRRG, ETV1, FGFR2, FGR, FOS, FOSL1, FOXD3, FRMD6, FRS3, GNA11, GNAQ, GPR101, GPR132, GPR35, GPR4, GRIN2A, GRM3, HCK, HGF, HOXD8, HPRT1, HSBP1L1, HTR2C, ICAM3, IFNK, IGF1R, IQSEC1, ISX, ITGA9, ITGB3, ITGB5, JARID2, JUNB, KCTD1, KCTD5, KEAP1, KIRREL1, KLF6, KRAS, LCK, LINGO3, LPAR1, LPAR4, LPAR5, MAP2K1, MAP2K2, MAP3K14, MAP3K8, MAP3K9, MAP4K4, MAPK1, MAS1, MCF2L, MDM4, MED12, MED15, MED16, MED19, MED23, MED24, MEIS2, MEOX2, MET, MITF, MOB3B, MYC, MYOD1, NF1, NF2, NFE2L1, NGEF, NR4A1, NR4A2, NRAS, P2RY8, PAK3, PCDH7, PDCD10, PDXP, PGD, PHLPP1, PIK3CA, PIK3R1, PIK3R2, PLEKHG3, PLEKHG5, PLEKHG6, POU5F1, PPP1CA, PRAG1, PREX2, PRKACA, PRKCE, PTEN, RAC1, RAF1, RASGRP4, RB1, RNF7, SAMD4A, SAMD4B, SGF29, SMARCA4, SMARCB1, SMARCD1, SMARCE1, SOX14, SPRED1, SPRED2, SPRY2, SQSTM1, SRC, STAG2, STAG3, STK24, SUFU, SUPT20H, SUPT7L, TADA1, TADA2B, TADA3, TAF5L, TAF6L, TAOK1, TERT, TFAP2A, TFAP2C, TFEB, TFF3, THOC1, TLE1, TNFRSF13B, TOP2A, TP53, TPI1, TYRO3, UBE2F, USF1, VAV1, VPS28, WDR18, YAP1, ZC3H15, ZNF423

Column: 13059_2023_3087_MOESM5_ESM.xlsx-enCRISPRi_designed_gene-Unnamed_1
Genes (174): ACTN4, AKT1, AKT2, AKT3, AMOTL2, ANP32B, ARHGEF1, ARHGEF19, ARHGEF2, ARHGEF3, ARHGEF9, ARID1A, ARIH1, ARIH2, ASCL2, ASCL4, AXL, BCAR3, BRAF, BTK, C9orf72, CAND1, CCNC, CCND1, CDK4, CDK8, CDKN2A, COQ2, CRB2, CRKL, CRX, CST3, CUL3, CUL5, DCUN1D3, DUSP6, EBF1, ERBB4, ESRRG, ETV1, FGFR2, FOS, FOSL1, FOXD3, FRMD6, FRS3, GNA11, GNAQ, GPR101, GPR132, GPR4, GRIN2A, GRM3, HCK, HGF, HOXD8, HPRT1, HSBP1L1, HTR2C, ICAM3, IGF1R, IQSEC1, ISX, ITGA9, ITGB3, ITGB5, JARID2, JUNB, KCTD1, KCTD5, KEAP1, KIRREL1, KLF6, LCK, LINGO3, LPAR4, LPAR5, MAP2K1, MAP2K2, MAP3K14, MAP3K5, MAP3K8, MAP3K9, MAP4K4, MAPK1, MAS1, MCF2L, MDM4, MED12, MED15, MED16, MED19, MED23, MED24, MEIS2, MEOX2, MET, MITF, MOB3B, MYC, MYOD1, NF1, NF2, NFE2L1, NGEF, NR4A1, NR4A2, NRAS, P2RY8, PAK3, PCDH7, PDCD10, PDXP, PGD, PHLPP1, PIK3CA, PIK3R1, PLEKHG3, PLEKHG5, PLEKHG6, POU5F1, PPP1CA, PREX2, PRKACA, PRKCE, PTEN, RAC1, RASGRP4, RB1, RNF7, SAMD4A, SAMD4B, SGF29, SMARCA4, SMARCB1, SMARCD1, SMARCE1, SOX14, SPRED1, SPRED2, SPRY2, SQSTM1, SRC, STAG2, STAG3, STK24, SUFU, SUPT7L, TADA1, TADA2B, TADA3, TAF5L, TAF6L, TAOK1, TERT, TFAP2A, TFEB, TFF3, THOC1, TLE1, TNFRSF13B, TOP2A, TP53, TPI1, TYRO3, UBE2F, USF1, VAV1, VPS28, WDR18, WWTR1, YAP1, ZC3H15, ZNF423

Column: 13059_2023_3087_MOESM6_ESM.xlsx-enhancer_sgrna-Unnamed_5
Caption: drug resistance from published CRISPR/shRNA screening studies (Additional file 5: Table S4). We selected **6**  Additional file 6: Table S5. Information of sgRNAs and associated enhancers
Genes (124): AKT2, AKT3, AMOTL2, ANP32B, ARHGEF1, ARHGEF19, ARHGEF2, ARHGEF3, ARID1A, ARIH2, ASCL2, ASCL4, BCAR3, BRAF, CAND1, CCNC, CCND1, CDK4, CDK8, COQ2, CRK, CRX, CST3, DUSP6, EBF1, EGFR, ERBB4, ESRRG, FGFR2, FGR, FOS, FOXD3, FRMD6, GNAQ, GPR35, GPR4, GRIN2A, GRM3, HCK, HSBP1L1, IGF1R, ISX, ITGA9, ITGB3, ITGB5, JARID2, JUNB, KCTD5, KLF6, KRAS, LCK, LINGO3, MAP2K1, MAP2K2, MAP3K14, MAP3K8, MAP3K9, MAP4K4, MCF2L, MDM4, MED15, MED23, MEIS2, MEOX2, MET, MITF, MYC, MYOD1, NF1, NF2, NGEF, NR4A1, NR4A2, NRAS, PCDH7, PDCD10, PDXP, PGD, PIK3R1, PIK3R2, PLEKHG3, PLEKHG5, PPP1CA, PRKACA, PRKCE, PTEN, RAC1, RAF1, RB1, RNF7, SAMD4A, SMARCA4, SMARCB1, SMARCD1, SMARCE1, SOX14, SPRED1, SPRY2, SQSTM1, SRC, STAG3, STK24, SUFU, SUPT20H, SUPT7L, TADA1, TADA2B, TADA3, TAF5L, TAF6L, TAOK1, TERT, TFAP2A, TFAP2C, TFF3, TLE1, TNFRSF13B, TP53, TYRO3, UBE2F, USF1, VAV1, VPS28, YAP1

Column: 13059_2023_3087_MOESM8_ESM.xlsx-A375_day21-Unnamed_9
Caption: displayed a strong pro-proliferative effect (Fig. 2c, Additional file 1: Fig. S2c, Additional file **8**)  Additional file 8: Table S7. Significant enhancers of CRISPRi screen identified by MAGeCK
Genes (44): ARHGEF2, ARIH2, BRAF, CDK8, CRK, CRX, EGFR, FRMD6, GPR35, GPR4, GRIN2A, IGF1R, ITGB5, KLF6, LCK, MAP3K14, MAP4K4, MCF2L, MITF, NF1, NF2, PDXP, PGD, PIK3R2, PPP1CA, PRKACA, PTEN, SMARCA4, SMARCB1, SMARCD1, SPRED1, SQSTM1, SRC, TADA3, TAF5L, TAOK1, TERT, TFF3, TNFRSF13B, TP53, TYRO3, UBE2F, VAV1, YAP1

Column: 13059_2023_3087_MOESM4_ESM.xlsx-SV-HRR-Unnamed_14
Caption: HRRs (SV-HRRs) (≥ 10 donors) in the melanoma genomes, including 8265 DEL-HRRs, 3961 DUP-HRRs, 122**4**  Additional file 4: Table S3. Summary information and supporting evidence of prioritized SV-HRRs in melanoma
Genes (673): ABCB5, ABCG8, ABR, ACAD9, ACSF3, ACTB, ADAM12, ADAMTS18, ADORA2B, AFF1, AGBL3, AHCTF1, AJAP1, AKR1B10, AKT1S1, AKT3, ALG6, ALG8, ALPG, AMBRA1, ANAPC15, ANGPT1, ANKRD28, ANKRD40, ANKRD52, ANKRD54, ANLN, ANO3, ANPEP, ANTXRL, AP5S1, APBB2, APOLD1, ARHGAP21, ARHGEF2, ARID2, ARL11, ASAH1, ATE1, ATF2, ATG12, ATG16L2, ATL2, ATP5IF1, ATP5MC2, ATP6AP2, ATP6V0A4, ATP8A2, AVEN, AXDND1, B4GALNT4, BAIAP2L2, BANF1, BANP, BCCIP, BCLAF1, BCO1, BDNF, BEND3, BIRC5, BLTP3B, BPTF, BRAF, BRCA1, BRD7, BRD9, BSG, BZW2, C17orf58, C1orf174, C20orf141, C22orf23, C2CD5, CALD1, CALU, CANX, CAPN1, CAPN11, CAST, CBL, CBX1, CBX3, CCDC6, CCL2, CCP110, CCR4, CCS, CD163L1, CD2AP, CD36, CDC25B, CDC42, CDC42EP3, CDC45, CDC5L, CDCA4, CDH11, CDK10, CDK12, CDK16, CDK19, CDKL2, CDKN1B, CDKN1C, CDKN2A, CDKN2B, CELA3B, CELF1, CENPB, CENPV, CERS4, CFAP54, CFAP90, CFAP97, CHD1, CHMP6, CIROZ, CLCNKB, CLDN9, CLMP, CLNS1A, CNOT1, CNOT2, CNOT9, CNPY3, COA7, COL23A1, COPA, COPE, CPED1, CPNE5, CPTP, CRCP, CRK, CRTC3, CSH1, CSNK1D, CSNK1E, CST6, CTSH, CWC25, CYC1, CYCS, CYLD, CYP11B1, CYP17A1, CYP2C8, CYP3A4, CYP3A7, CYP4F3, DAB1, DCAF6, DCC, DDX21, DIDO1, DIP2B, DIP2C, DIRAS1, DLC1, DLEC1, DNAH2, DOCK7, DPP4, DPP9, DRC4, DRC5, DSC1, DSCAM, DTYMK, DUSP18, DYNC1H1, EDARADD, EDNRB, EEF1A1, EFTUD2, EGFR, EGLN1, EGLN2, EIF2AK2, EIF2S1, ELOVL5, EMC4, EMSY, ENOX1, EP300, EPHA4, EPHX1, ERBIN, ERC1, ESYT2, ETS1, ETV1, ETV5, EWSR1, EXOC4, EXOSC5, EYA1, F2R, FABP3, FAM193A, FAM204A, FANCD2, FAT3, FBP1, FBXL17, FBXL7, FBXO11, FBXW7, FDX2, FERMT2, FGF11, FGF5, FIZ1, FOS, FOSL1, FOXQ1, FRS2, FTO, FUT8, FXN, FYN, GAB1, GALC, GALR3, GCC1, GCFC2, GDE1, GGTLC1, GHR, GID4, GIMAP6, GINS1, GLRX3, GMPR, GNA11, GNA15, GNAQ, GZMB, HACE1, HDAC3, HEXIM1, HINT2, HLA-A, HLA-B, HLA-DRA, HMGCS2, HPSE, HSF1, HSP90AB1, HTRA1, ICOSLG, IDI2, IDO1, IFNA10, IFNA16, IFNA4, IFRD1, IL6, IL9, IMPG2, INO80D, INPP1, INPP4B, INPPL1, INSR, INTS11, INTS7, IPPK, ITCH, ITGA4, ITPA, JAKMIP2, JMY, KCNJ6, KCNN4, KCTD11, KDM6B, KDM7A, KDR, KEAP1, KHDC3L, KHDRBS2, KIT, KLF14, KLRC2, KPNA2, KRTAP10-9, KRTAP3-2, KRTAP4-12, LAMB4, LAPTM4B, LARP7, LCMT1, LIMA1, LIMS1, LPA, LRP1B, LRRC75A, LRRC75B, LSMEM1, LTK, LYPD5, LYPLA1, MACROH2A2, MAFF, MALT1, MAP2K1, MAP2K2, MAP3K5, MAP3K9, MAP4K4, MAPKAPK5, MAPRE1, MARK2, MAST3, MBTD1, MC1R, MCAM, MCF2L, MCM3AP, MCM6, MCMBP, MDK, MDM2, MEAF6, MED8, MFSD12, MGAT5, MICALL1, MITF, MKRN1, MME, MMP16, MMRN1, MPDZ, MPO, MPPE1, MPPED1, MRFAP1, MRPL34, MRPL45, MRPS17, MSI2, MSR1, MTAP, MTDH, MTREX, MTUS2, MUC12, MUC4, MYH10, MYO5A, MYO9B, NAV2, NBAS, NBEA, NCAPD3, NCAPG2, NCOA6, NCOR1, NDUFB6, NDUFC2, NEK2, NEUROG2, NF1, NF2, NFATC2, NFE2L3, NFIC, NFKB1, NFKBIE, NHSL1, NIBAN2, NIPSNAP1, NKIRAS1, NLRC5, NLRP12, NLRP3, NMB, NOAZFP, NOC4L, NOTCH1, NOX1, NPAP1, NSUN6, NUP153, NUP205, OLFM4, OR12D3, OR1M1, ORC3, ORC5, ORM1, ORM2, PABPC1, PABPC3, PAK1, PAPSS2, PARD3, PARVA, PAX3, PBRM1, PCDH1, PCED1B, PDCD6IP, PDE2A, PDE4D, PDSS2, PEAK1, PFKL, PGD, PI4K2A, PI4KA, PIDD1, PIGL, PIH1D1, PIK3CB, PIM3, PKD2, PKP1, PLXNC1, POLA2, POLD2, POLD3, POLQ, POLR2E, POT1, POU6F2, PPARGC1A, PPP1R16A, PPP6C, PREX2, PRKAR1B, PRKCB, PRKCI, PRKN, PRKX, PRMT3, PROKR2, PRSS1, PSMC6, PSMD1, PTEN, PTPRB, PTPRD, PTPRK, PTPRN2, PTPRO, PTPRT, PTPRU, PWWP3A, RAB21, RAB22A, RAB35, RACK1, RAF1, RALA, RAPGEF1, RAPGEF2, RAPGEF6, RBBP8, RBM28, RBM33, RBMX2, RCAN2, RECQL4, RET, RFC3, RIC1, RIC8A, RNF2, RPIA, RPL13, RPL36, RPL39, RPL4, RPL7, RPP25, RPRD2, RPUSD2, RRP12, RSF1, RTN3, RUFY1, RUNX3, RXRG, S100A1, SACS, SASH1, SAT2, SCN3A, SCRN2, SCRT1, SDC4, SDHA, SELENBP1, SEMA3A, SEMA5A, SENP7, SERPINF1, SF3A1, SF3B2, SGF29, SGK1, SHBG, SIRAL2, SIRPB1, SIRT3, SKI, SLC12A7, SLC17A9, SLC25A1, SLC25A11, SLC25A22, SLC29A4, SLC35B2, SLC35E4, SLC38A4, SLC38A6, SLC4A7, SLC6A11, SLIT3, SLK, SMARCB1, SMG1, SNCA, SNTG2, SNX31, SOCS3, SOCS6, SOD2, SOX10, SOX5, SOX6, SPAG16, SPATS1, SPC24, SPEF1, SPMIP9, SPTAN1, SPTBN4, SQSTM1, SREK1, SRRM1, SRSF7, SSUH2, SSX1, SSX5, ST6GALNAC3, STAT4, STUB1, STXBP3, SUGT1, SULT1A2, SUMO2, SVIL, SVOPL, SYCP2L, SYK, SYNGR1, TAF1L, TAF3, TAOK1, TAS2R5, TASP1, TBC1D13, TBC1D16, TBC1D2, TBC1D22A, TBC1D22B, TBC1D7, TBCD, TBCE, TCF20, TEN1, TERT, TF, TFB2M, TFG, TFPT, TGFB1, THOC5, TLK2, TLN1, TLR3, TM2D1, TM9SF4, TMEM102, TMEM201, TMEM239, TMEM242, TMEM63B, TMPRSS3, TNC, TNFSF12, TP53, TP63, TP73, TPD52, TPGS2, TPSD1, TRIM27, TRIM37, TRIML2, TRIOBP, TRPC4AP, TRPM7, TRPV2, TSC1, TSGA10, TSPAN8, TSPO, TTC12, TWIST2, TXK, TXN, TYRO3, UBAC2, UBB, UBE2C, UBE2D3, UBE2W, UEVLD, UGT2B10, UGT2B15, UIMC1, UPF1, USB1, USP15, USP49, USP6, USP8, UTRN, VEPH1, VPS54, VWF, WASHC2C, WDR12, WDR24, WDR4, WDR75, WDR87, WEE1, WEE2, WIF1, WNT3A, WNT5A, XRCC4, YAP1, YTHDC2, YTHDF1, ZBTB7A, ZC3H13, ZC3H7A, ZC3HAV1, ZFPM2, ZMAT5, ZMYM2, ZNF114, ZNF148, ZNF180, ZNF253, ZNF318, ZNF347, ZNF462, ZNF528, ZNF592, ZNF593, ZNF675, ZNF728, ZNF816, ZNF831, ZNHIT6

Column: 13059_2023_3087_MOESM4_ESM.xlsx-SV-HRR-Unnamed_18
Genes (1386): ABCA1, ABCA13, ABCA7, ABCB1, ABCC1, ABCC4, ABCC5, ABCC9, ABL2, ABLIM2, ABTB3, ACACA, ACOT11, ACSL4, ACSM2A, ACSM3, ACTG1, ACTL6A, ACTL6B, ACVR1B, ACYP2, ADA2, ADAM10, ADAM9, ADAMTS12, ADAMTS15, ADAMTS17, ADAMTS3, ADAMTS6, ADAMTSL3, ADARB2, ADCK1, ADCY1, ADCY2, ADCY3, ADCY8, ADCY9, ADGB, ADGRB1, ADGRB3, ADGRD1, ADGRG6, ADGRL2, ADGRL4, ADGRV1, ADI1, ADIPOQ, ADRA1A, AFAP1L1, AFDN, AFF3, AFF4, AGBL5, AGO2, AGR2, AGRN, AHNAK2, AHSG, AK1, AK2, AK4, AK8, AKAP13, AKAP6, AKR1C1, AKR1C2, AKR1C3, ALCAM, ALDH1A2, ALDH1L1, ALDOB, ALKBH3, ALLC, ALMS1, ALPK2, AMPH, ANK2, ANKDD1A, ANKLE2, ANKRD12, ANKRD24, ANKRD36, ANKRD36B, ANKRD36C, ANO1, ANO4, ANP32B, ANTXR2, ANXA10, ANXA11, AP2A1, AP3D1, APBB1IP, APOBEC3B, APOBEC3G, APOL1, APOL2, ARAP3, AREG, ARHGAP10, ARHGAP15, ARHGAP28, ARHGAP32, ARHGEF10, ARHGEF11, ARHGEF18, ARHGEF3, ARHGEF4, ARHGEF5, ARID1B, ARID3B, ARID4B, ARMH3, ARPIN, ARPP19, ARRDC5, ARSB, ARSD, ASAP1, ASCL1, ASL, ASNS, ASS1, ASTN2, ASXL3, ATF3, ATF5, ATG4B, ATG7, ATP10A, ATP10B, ATP2B2, ATP2C2, ATP8B1, ATXN1, AURKA, AURKC, AUTS2, AXIN2, AZIN2, B3GAT1, B3GLCT, B4GALT1, BABAM2, BACH2, BANK1, BAZ2B, BBS9, BCAS1, BCAT1, BCKDHB, BCL10, BCL11A, BGN, BIRC6, BMAL1, BMPR1A, BNC2, BOD1, BOK, BRD8, BRINP1, BRINP3, BRMS1, BRSK1, BST2, BTG2, BTN3A3, BZW1, C10orf90, C1QL2, C3, C7, C9orf85, CA10, CAB39L, CACNA1B, CACNA1C, CACNA1G, CACNA2D1, CACNG6, CALCOCO2, CALCR, CAMK2A, CAMTA1, CAPRIN1, CARD10, CASC3, CASP8, CATSPERT, CAVIN1, CBFA2T3, CBLL1, CBS, CCAR1, CCAR2, CCBE1, CCDC102B, CCDC178, CCDC38, CCDC50, CCDC66, CCDC7, CCL8, CCNA1, CCNE1, CCNG1, CCNG2, CCR5, CD109, CD209, CD4, CD5, CD55, CD58, CDC27, CDC73, CDCA2, CDH10, CDH12, CDH18, CDH19, CDH20, CDH4, CDH8, CDHR3, CDON, CDSN, CDT1, CEACAM21, CEBPZ, CELF2, CEMIP, CEND1, CENPE, CENPF, CENPK, CERK, CERS6, CFAP276, CFAP70, CFAP74, CFHR1, CFTR, CHD2, CHD4, CHD5, CHFR, CHL1, CHMP1A, CHORDC1, CHP2, CHPT1, CHRDL1, CHRDL2, CHST11, CIRBP, CIRSR, CISD2, CISH, CLASP2, CLCA2, CLCN7, CLDN3, CLDN6, CLIC3, CLIP2, CLOCK, CLSTN2, CLTB, CLTCL1, CMTM7, CMYA5, CNOT4, CNTLN, CNTN6, CNTNAP2, CNTNAP3, COBL, COL14A1, COL18A1, COL1A2, COL22A1, COL25A1, COL28A1, COL3A1, COL4A1, COL4A2, COL5A1, COL6A1, COL6A3, COL6A6, COMP, CPA3, CPM, CPNE7, CPQ, CPXM1, CPXM2, CR1, CREB3L1, CRELD2, CRISPLD1, CRMP1, CRTAM, CRYL1, CSF1R, CSF3R, CSMD1, CSMD2, CSRNP1, CST1, CST3, CTDSPL, CTIF, CTNNA2, CTNNA3, CTNND2, CUL4A, CXCL14, CYP1B1, CYP24A1, CYP2J2, DAB2, DACT2, DAGLA, DAPK2, DCBLD1, DCDC2, DCLK1, DCT, DCTN1, DCUN1D5, DDRGK1, DDT, DDX10, DDX20, DDX55, DDX56, DENND2B, DENND4C, DEPDC1, DEPDC5, DERL3, DEUP1, DGKE, DGKG, DGKZ, DHRS4, DIABLO, DIAPH2, DIS3L2, DISC1, DKK2, DLG2, DLG3, DLL4, DMD, DMP1, DMTF1, DMXL2, DNAAF5, DNAH12, DNAH14, DNAH5, DNAH7, DNAH8, DNAH9, DNAJB6, DNER, DNMT3B, DNPEP, DOCK1, DOCK8, DPP6, DPY19L3, DRAM1, DRC9, DRD3, DSE, DSEL, DSPP, DST, DTHD1, DTNA, DTX4, DYSF, EAF2, EBF1, ECRG4, EDNRA, EGF, EGFL6, EIF4E, ELAVL2, ELF1, ELFN2, ELK3, ELMO1, ELOVL6, EML4, EML5, ENAH, ENKUR, ENTPD6, EPHA10, EPHA5, EPHA8, EPHB1, EPSTI1, ERCC8, ERG, ERN1, ERO1A, ESR1, ESR2, ESRRB, ESRRG, ETV6, EVI2A, EVPL, EXD3, EXOC2, EYA2, EYS, F2RL1, F5, FABP1, FAM107A, FAM111B, FAM13A, FAM171B, FAM186A, FASTKD4, FAT1, FBLN1, FBLN2, FBRSL1, FBXL19, FBXL5, FBXO28, FBXO31, FCRL4, FECH, FER, FGD1, FGF14, FGF18, FGFRL1, FGL1, FHIT, FKBP1A, FKBP5, FLG, FLI1, FLNB, FLT1, FLT4, FLVCR1, FLYWCH1, FMN2, FN3KRP, FNIP2, FOLR1, FOXF2, FOXK2, FOXN2, FOXP1, FOXP2, FREM2, FRMPD4, FSTL1, FSTL3, FSTL5, FTCD, FUBP3, FURIN, G0S2, G2E3, GAB3, GABRG1, GALNT10, GALNT13, GALNT14, GALNT3, GALNT8, GALNTL5, GALR1, GAS6, GBE1, GBP2, GCNT1, GDF10, GDF5, GEN1, GGCT, GIGYF2, GLYR1, GMDS, GNA14, GNAI1, GNAS, GNB1, GNG11, GNG4, GNG7, GNL3, GNRH1, GNS, GOLIM4, GPC1, GPC5, GPC6, GPD2, GPER1, GPLD1, GPR107, GPR132, GPRIN1, GPSM2, GRAMD1B, GREB1, GRHL1, GRHPR, GRID1, GRIN2B, GRK4, GRK5, GRM4, GRM8, GSDMB, GSDMC, GSPT1, GSTP1, GTF2A1L, GTPBP4, GUCY1A2, GXYLT1, GZMA, H3-5, H4C11, HABP4, HAPLN1, HAVCR2, HCK, HDAC4, HDLBP, HELZ, HEPACAM, HERC2, HERC3, HERC4, HGD, HHAT, HIP1, HIPK3, HK2, HKDC1, HLA-C, HLTF, HLX, HMBOX1, HMCN1, HMGB1, HNF1B, HNRNPA2B1, HNRNPC, HNRNPH1, HOXA3, HPSE2, HS1BP3, HS2ST1, HSD17B11, HSF2, HSP90B1, HSPA9, HUS1, ID1, IDNK, IFI16, IGF1, IGF2BP1, IGFBP4, IKBKB, IL1R2, IL1RAP, IL1RAPL1, IL2RA, IL33, IL33R, IL4, IL4R, IL7, IMMP2L, INPP5D, INPP5F, INSC, IREB2, IRX4, ISX, ITGB3BP, ITIH5, ITM2A, ITPKA, ITPR3, JADE1, JAK2, JDP2, JMJD1C, JMJD8, JPH3, JUND, KALRN, KAT2B, KAT5, KCNA3, KCNJ2, KCNK1, KCNK9, KCNN2, KCNN3, KCNQ1, KCNU1, KDELR2, KDM3A, KDM4B, KIF11, KIF13A, KIF15, KIF16B, KIF1A, KIF1B, KIF20B, KIF21A, KIF26A, KIF26B, KIF27, KIR3DL1, KIRREL1, KLF12, KLHL6, KLHL8, KLK1, KLK4, KLK6, KLK7, KLLN, KMT5A, KMT5B, KNDC1, KNL1, KRCC1, KRTAP4-3, KRTAP5-11, KRTAP5-5, KSR1, KTN1, L3MBTL1, LAIR1, LAMA1, LAMA2, LCE4A, LCP1, LCTL, LEPR, LHPP, LIMCH1, LITAF, LMCD1, LMX1A, LNX2, LOXHD1, LOXL4, LPAR1, LPP, LRFN2, LRIG1, LRIG2, LRRC4C, LRRC7, LRRK2, LRTM1, LSAMP, LSP1, LSR, LTBP1, LUC7L2, LUZP2, LYAR, MACF1, MACROD2, MAD2L1, MAEA, MAFA, MAGED1, MAGI2, MAGI3, MALRD1, MAML1, MAN1A2, MAN2A1, MAOA, MAP1B, MAP1S, MAP2K5, MAP2K6, MAP3K11, MAP3K20, MAP3K3, MAP3K4, MAP3K7, MAP4K3, MAP7, MAPK10, MAPK14, MAPK6, MARCHF1, MARVELD2, MBNL2, MCM10, MCUB, MDFI, MDGA2, MED12L, MEF2B, MEF2C, MEIOB, MEMO1, METTL8, MEX3C, MFF, MGAM, MIA2, MICA, MICALL2, MKI67, MKNK2, MLF1, MLH3, MLLT10, MMEL1, MMP12, MN1, MND1, MOG, MRO, MRPL36, MRPL42, MRPS35, MSH3, MT3, MTCP1, MTHFD1, MTHFD1L, MTRF1, MUC15, MUC17, MUC2, MUC20, MUC3A, MUC5AC, MUSK, MXRA5, MYEOV, MYH11, MYO18B, MYO5B, MYOM2, MYOM3, MYT1, MYT1L, N4BP2, NABP1, NALCN, NAV3, NBPF1, NCALD, NCAM2, NCAPD2, NCF2, NCSTN, NDRG2, NDRG4, NDST4, NDUFA13, NDUFB2, NEB, NEGR1, NELFE, NFATC1, NFIA, NFIL3, NHSL3, NKAIN2, NKTR, NKX2-3, NLRP1, NLRP2, NLRP5, NMUR2, NNT, NOD1, NOL4, NOS1, NOS1AP, NOS2, NOS3, NOTCH2, NOX4, NPAS2, NPPA, NPR1, NPS, NR3C1, NR3C2, NR4A1, NRG3, NRK, NRP1, NRXN2, NRXN3, NT5C1A, NTM, NTN1, NTSR1, NUP54, NUPR1, OBSCN, ODF4, OGDH, OGN, OIP5, OLFM1, OMA1, OMD, OPCML, OPRK1, OPTN, OR2T6, OR52N1, OR9G1, OSBPL3, OTOGL, P4HA1, PADI4, PAG1, PAIP1, PAK5, PAK6, PANX2, PAPOLB, PARP4, PARP9, PARVG, PATJ, PAX5, PBLD, PBX3, PCBP3, PCDH15, PCDH8, PCDH9, PCLO, PCM1, PCMT1, PCNA, PCNP, PCNX4, PCSK2, PCSK5, PCSK6, PCYT1A, PDCD5, PDE10A, PDE4DIP, PDE6G, PDE7A, PDGFB, PDGFRB, PDIA6, PDK3, PDLIM2, PDLIM4, PDPN, PEBP4, PER2, PEX2, PFAS, PFKFB2, PFKFB3, PFKP, PHF20, PHF21B, PHLDA2, PHYHD1, PIAS1, PIEZO1, PIEZO2, PIK3AP1, PIK3C2A, PIK3C2G, PIK3C3, PIP4K2A, PITPNC1, PITPNM2, PIWIL1, PKD1L2, PKHD1, PKHD1L1, PKM, PLA1A, PLB1, PLCG2, PLEK2, PLEKHA8, PLEKHM3, PLEKHS1, PLXNA2, POC5, POLRMT, POPDC3, POSTN, POU5F1B, PPARA, PPIA, PPM1F, PPP1R12A, PPP1R13L, PPP1R3A, PPP2R2C, PPP2R3A, PPP2R5A, PPP2R5C, PPP3CA, PPP3R1, PRDM13, PRDM16, PRDM6, PRICKLE2, PRKAA1, PRKACB, PRKAR1A, PRKCA, PRKCZ, PRKG1, PRODH, PRP4K, PRPSAP2, PRSS3, PRTG, PRTN3, PRUNE2, PRX, PSAT1, PSCA, PSD3, PTBP1, PTCH1, PTCH2, PTCHD3, PTDSS1, PTGER4, PTK2B, PTOV1, PTP4A2, PTPN12, PTPN13, PTPRA, PTPRJ, PTPRM, PTPRR, PTPRS, PUM1, PXDN, PXDNL, PZP, QRSL1, RAB17, RAB2A, RAB2B, RAB31, RAB39B, RAB3IP, RABEP1, RAD51C, RAI14, RAN, RAP1A, RAP2A, RARRES2, RASA3, RASGEF1C, RASSF2, RAVER1, RBAK, RBFOX1, RBFOX2, RBL1, RBM25, RBM27, RBM38, RBM6, RBMS3, RBMX, RBP1, RDH10, REG1A, REG3A, RELL1, RELN, REV3L, RFLNA, RFTN1, RFWD3, RFX1, RFX6, RGMB, RGS7, RHOBTB1, RHOF, RHPN2, RIMBP2, RIMS1, RIMS2, RIOX1, RIPOR2, RMND1, RNF144B, RNF19A, RNF213, RNF38, RNF4, RNF6, ROBO1, ROBO2, ROCK2, ROR2, RORA, RPGRIP1, RPGRIP1L, RPH3AL, RPL10, RPL17, RPL5, RPN2, RPS6KA2, RPTOR, RSBN1L, RSPH14, RSRC2, RTTN, RUBCNL, RUSC2, RWDD4, RYR1, RYR3, S100A10, S1PR1, SAA1, SACK1B, SAGE1, SAMSN1, SATB2, SCAI, SCAPER, SCARA5, SCN11A, SCPEP1, SCYL2, SDC2, SDC3, SDK1, SDK2, SEC23B, SEC61G, SEMA3E, SEMA4D, SEMA6B, SEMA6D, SEMA7A, SEPTIN6, SEPTIN9, SERPINA1, SERPINA12, SERPINB1, SERPINB3, SERPIND1, SERPINI1, SET, SETBP1, SF3B3, SF3B4, SFRP4, SFTPA1, SFTPD, SGCZ, SGK3, SGMS1, SH3BGRL2, SH3BP2, SH3GL2, SH3GL3, SH3TC2, SHANK1, SHANK2, SHROOM3, SIK1, SIL1, SIRPA, SIRPD, SKA3, SLC12A2, SLC12A8, SLC16A3, SLC17A7, SLC1A6, SLC25A37, SLC2A5, SLC35A5, SLC35F2, SLC38A1, SLC39A13, SLC39A5, SLC3A2, SLC4A4, SLC4A5, SLC67A1, SLC6A3, SLC7A1, SLC9C1, SLITRK5, SMAD1, SMAD2, SMAD6, SMARCA2, SMC2, SMG6, SMPD3, SMU1, SMURF1, SMYD3, SNAP47, SND1, SNRNP48, SNRPN, SNTB2, SNX10, SNX19, SNX25, SOAT1, SOD1, SORBS1, SORBS2, SORCS2, SOS2, SOX11, SOX8, SP1, SPANXN2, SPATA6, SPATC1L, SPEG, SPINK5, SPMIP3, SPMIP4, SPOCD1, SPOCK1, SPRR2B, SPTA1, SRPK1, SSBP1, SSBP2, SSTR1, SSTR5, ST7, ST7L, STAG1, STAM2, STARD13, STARD6, STEAP3, STK17A, STK33, STK39, STX2, STXBP1, STYXL1, SULF1, SULT1B1, SYNE2, SYNE3, SYNJ2, SYT10, TACC2, TAF15, TAF4, TBC1D12, TBC1D3, TCAF1, TCF12, TCF7L1, TCHP, TCL1B, TDRD5, TEAD1, TEAD4, TECR, TENM2, TENM3, TEP1, TEX14, TFCP2L1, TFF3, TFIP11, TFRC, TG, TGFBR3, TGIF1, TGM2, THBS2, THSD7A, TIAM1, TIAM2, TIMM17A, TJP2, TKT, TLE2, TLL1, TMEFF2, TMEM106B, TMEM132C, TMEM132D, TMEM135, TMEM14A, TMEM160, TMEM208, TMEM45A, TMPO, TMPRSS4, TMSB10, TNFRSF21, TNFSF13B, TNIK, TNKS, TNN, TNPO1, TNRC6A, TNS1, TNS3, TP53AIP1, TPK1, TPO, TPPP3, TPR, TPRG1L, TPSAB1, TPTE, TPX2, TRA2B, TRAF3IP3, TRHDE, TRIB3, TRIM13, TRIM22, TRIM28, TRIM48, TRIM51, TRIM52, TRIM67, TRIM71, TRIO, TRMT9B, TRPM2, TRPM3, TRPM4, TSC22D1, TSHZ2, TSPAN18, TTBK2, TTC21B, TTF1, TUBGCP6, TXNRD1, TXNRD2, TYW1B, UBA6, UBE2E1, UBE2F, UBE2J2, UBE2QL1, UBR3, UGCG, UGT2A3, UGT2B17, UHRF2, ULBP2, UNC13C, UNC5C, UNC93A, UPK1B, UPK2, USH2A, USP11, USP13, USP14, USP18, USP22, USP32, USP37, USP42, USP6NL, USP9X, VAC14, VANGL1, VARS2, VAV1, VAV2, VAV3, VCX, VIL1, VIT, VPS13B, VPS52, VPS53, WASF3, WBP11, WDPCP, WDR11, WDR64, WDR74, WDR76, WDR86, WIPF1, WNK1, WNT4, WNT7B, WWOX, WWTR1, XAF1, XCL2, XDH, XPC, XPO1, XRN1, XRN2, YAE1, YBX3, YWHAE, ZAN, ZC3H18, ZCCHC10, ZCCHC2, ZCCHC24, ZCRB1, ZCWPW2, ZDHHC14, ZDHHC4, ZFP14, ZFP57, ZFPM1, ZFR2, ZHX3, ZMIZ1, ZMYND11, ZNF133, ZNF143, ZNF181, ZNF185, ZNF311, ZNF423, ZNF469, ZNF479, ZNF516, ZNF521, ZNF536, ZNF595, ZNF626, ZNF638, ZNF765, ZNF844, ZNF99, ZRANB3, ZUP1, ZWILCH, ZXDB, ZZEF1

Column: 13059_2023_3087_MOESM3_ESM.xlsx-snv_driver_annotation_full-Unnamed_3
Caption: Consequently, we identified 5508 SNV/INDEL-associated HRRs (SNV/INDEL-HRRs) (FDR < 5%) and 1**3**  Additional file 3: Table S2. Summary information and supporting evidence of significant SNV/INDEL-HRRs in melanoma
Genes (523): A4GALT, ABCB8, ABHD12, ABI2, ABR, ACER3, ACOX3, ACOXL, ACSF3, ACTL6A, ACTR1A, ADAMTSL5, ADCY4, ADH5, ADRM1, AGMO, AK1, AKAP10, AMELX, AMPD2, ANKAR, AP3D1, APBB2, ARHGAP33, ARHGAP5, ARHGEF18, ARID1B, ARL14EP, ARPC2, ARTN, ASCC2, ASCL5, ASIC1, ASIC4, ATAD2, ATF7IP, ATP11B, ATP13A3, ATP13A4, ATP2A3, B4GALT6, BBS9, BCAP29, BCL9L, BCLAF1, BEGAIN, BLCAP, BNC2, BPTF, BRAF, BRD7, C15orf40, C19orf67, C6orf62, CALB1, CALCRL, CALD1, CAMK2D, CAMTA1, CBX7, CCDC12, CCDC124, CCDC149, CCDC15, CCDC150, CCDC61, CCDC93, CCL18, CCL5, CCM2, CCNYL1, CD163, CD300LF, CDK12, CDK5RAP3, CDKL3, CDON, CDX2, CENPH, CEP85, CES3, CGGBP1, CHAF1B, CHGA, CHID1, CHMP2A, CIC, CIITA, CIRBP, CLCNKB, CLDN16, CLEC16A, CLSTN3, CLUH, CNDP2, CNOT1, CNOT10, CNR2, CNTN5, COG6, COL17A1, COL4A3, COPZ1, COX7A2L, CPD, CPNE3, CSGALNACT1, CSNK2A1, CSRP3, CTNNBIP1, CTNND1, CYP51A1, DAXX, DCAF7, DCTN1, DCUN1D2, DDX10, DECR1, DERA, DET1, DGKZ, DHX37, DIAPH3, DIP2A, DKK2, DLG2, DMKN, DNAJA4, DNASE2B, DNM1L, DNMBP, DST, DUOX1, E2F8, EARS2, EBNA1BP2, EEF2, EFCAB6, EFNA3, EGR1, EHBP1, EIF3G, EIF3H, EIF4H, ELP6, EMC2, EMCN, EML4, ENPP2, EPCIP, EPHA10, FAIM, FAM193A, FAM32A, FARP2, FARS2, FEM1A, FGF13, FHAD1, FICD, FKBP8, FLVCR1, FOSB, FRAT2, FSTL4, FUT1, FUZ, GABARAPL2, GANAB, GBP1, GFOD2, GFPT2, GJA8, GK5, GLI4, GMCL1, GMEB2, GNA12, GRAMD1A, GRAMD1C, GRIA2, GRIN2C, GRIP1, GRP, GSDMD, GSPT1, GTF3C1, HAUS5, HDLBP, HERPUD1, HEXB, HGF, HGSNAT, HID1, HJURP, HLA-DRA, HMCN2, HNRNPUL1, HRC, HTATIP2, HYDIN, IDH2, IFFO2, IGSF9B, IL1R1, IL1R2, IL4R, IMPA2, ING4, INO80B, IREB2, ITGB4, ITGB6, KAT2A, KATNB1, KCNK4, KCTD2, KIAA0753, KIF23, KIF25, KIF5C, KLHL24, KNTC1, KRIT1, KRT7, LARP4, LASP1, LCN12, LMCD1, LRRC4C, LRRK2, LSAMP, LZTFL1, MAEA, MAN2A1, MAP2K4, MAP3K3, MAPK10, MCM5, MDGA1, MEGF11, MESP1, METAP1D, MGAM2, MIPOL1, MISP, MLXIP, MPDZ, MPRIP, MRPS22, MRPS31, MTCH1, MTF1, MTHFD1L, MTHFD2L, MUL1, MVP, MYCBP2, MYLK, MYO1H, NANOG, NAXD, NCOR1, NEK7, NF1, NFATC3, NFIC, NFKB2, NGDN, NLRP3, NOL12, NOL6, NOL7, NPFFR2, NPL, NR2C1, NRSN2, NSUN6, NT5C3A, NTAN1, NUAK1, NUDC, NUDCD3, NUDT21, NUMB, NUMBL, NUP35, PARS2, PCBP4, PDCD6, PDIA6, PDK2, PDLIM7, PEPD, PER1, PER2, PGD, PHF3, PHKG2, PICALM, PIK3C2G, PIP5K1C, PIWIL4, PLCB2, PLXND1, PNPLA6, POFUT2, POLDIP3, POLR2K, POM121L12, POU2AF1, POU5F1, PPIP5K2, PPM1K, PPP1R26, PPP1R9A, PPP2CB, PPP3R1, PRIM2, PRKCH, PRMT1, PRODH, PRPF8, PSG9, PSMC3, PSMC6, PTCD2, PTEN, PTPN1, PUF60, PXK, QTRT2, RAB11FIP4, RAB3A, RAF1, RALY, RAPGEF5, RBM42, RBM5, RESP18, RFX2, RIMKLB, RNASE11, RNF10, RNF20, RNF217, RPE, RPH3AL, RPIA, RPL18A, RPL29, RPL32, RPL34, RPN2, RPS14, RPS20, RPS27, RPS3A, RSBN1, RSL1D1, RTBDN, SAP130, SCAMP5, SCN4A, SEC14L1, SEC14L5, SECISBP2, SEMA4D, SERPINA5, SERPINA6, SESN2, SFI1, SFTPD, SH3BGRL, SH3TC1, SH3YL1, SHARPIN, SHKBP1, SKOR1, SLC15A4, SLC17A7, SLC22A10, SLC25A18, SLC26A7, SLC2A8, SLC30A3, SLC30A6, SLC3A2, SLC44A3, SLC4A5, SLC4A7, SLC6A20, SLC7A7, SLC9D1, SLCO4A1, SLMAP, SMAP2, SMARCAL1, SMIM38, SMTN, SNCAIP, SNRNP200, SNX19, SNX27, SOWAHC, SP2, SPATA17, SPDL1, SPIRE1, SPMIP2, SPOCK1, SPOUT1, SPRED2, SPSB1, SPSB4, SRC, SRGAP1, SRPK2, SSTR2, ST18, STK11IP, STK25, STRIP1, SULT1B1, SUPT20H, SVIL, SYCP2, SYF2, SYNC, SYNJ1, SYT2, SYTL1, TAF15, TANGO2, TBCD, TBCEL, TBL3, TBPL1, TCERG1, TDO2, TDP1, TEAD1, TEDC2, TENM2, TERT, TF, THBS3, THOP1, TICRR, TM9SF3, TMBIM6, TMEM102, TMEM108, TMEM120A, TMEM154, TMEM217, TMEM39A, TMEM71, TMEM86A, TMF1, TMPO, TNIP1, TNRC18, TNRC6C, TOLLIP, TOMM40, TOP2A, TOP3B, TOR1AIP2, TOR1B, TPST2, TRABD, TRAIP, TRAPPC9, TRIL, TRIM24, TSPAN9, TTC24, TTC39A, TYK2, TYW5, UBXN8, UCK1, UGGT2, UNC45A, UQCC4, USP17L4, USP26, VAMP3, VCPIP1, VPS8, WDR1, WDR5B, WRAP73, YAE1, YARS2, YJU2, YTHDC1, ZBED8L, ZBTB3, ZBTB35, ZBTB9, ZC3H12A, ZEB1, ZFP30, ZFYVE21, ZFYVE27, ZFYVE28, ZKSCAN4, ZNF12, ZNF324, ZNF343, ZNF44, ZNF500, ZNF551, ZNF691, ZNF736, ZNF77, ZNF778, ZNF85, ZRANB2, ZSWIM5, ZSWIM6

Column: 13059_2023_3087_MOESM3_ESM.xlsx-snv_driver_annotation_full-Unnamed_5
Genes (97): ABR, ACSF3, ADRM1, ANAPC11, ANKMY2, APBB2, ARL14EP, ATF7IP, BCLAF1, BLCAP, BPTF, BRAF, BRD7, BZW2, C9orf78, CALD1, CDK12, CES3, CHGA, CIITA, CLCNKB, CNOT1, CNOT10, COL17A1, CSNK2A1, CYP51A1, DET1, DIP2A, DNAI1, DPH3, EFHB, EFTUD2, EIF4H, EMC2, FAM193A, FGF13, HGF, HLA-DRA, HTATIP2, IDH2, ING4, INO80B, KDM5A, MAP2K4, MED8, MPDZ, MPRIP, MRPS31, NCOR1, NF1, NFIC, NLRP3, NOSIP, NSUN6, NT5C3A, NUAK1, PGD, PMS2, PPP2CB, PSMC6, PTEN, RAF1, RALY, RAPGEF5, RASSF7, RIC8A, RPE, RPIA, RPL18A, RPL29, RPS27, RPS3A, SLC4A7, SPOUT1, SPRED2, SRC, STRIP1, STX5, SVIL, SYCP2, SYMPK, TAF8, TBC1D10B, TBCD, TCERG1, TEDC2, TERT, TF, TMEM102, TMF1, TRIM24, TSC1, WDR1, ZCWPW1, ZEB1, ZMAT5, ZNF778

Column: 13059_2023_3087_MOESM3_ESM.xlsx-snv_driver_annotation_full-Unnamed_9
Genes (247): ABI2, ACOXL, ACTL6A, AK1, ALYREF, ANKRD16, AP3D1, ARHGAP5, ARHGEF18, ARID1B, ARTN, ASCC2, ATAD2, ATP13A4, B3GALT6, BBS9, BCL9L, BNC2, BRD8, C6orf62, CALB1, CAMK2D, CAMTA1, CBX7, CCDC12, CCDC124, CCDC61, CCDC77, CCL5, CCND3, CD163, CDK5RAP3, CDKL3, CDON, CDX2, CENPH, CEP19, CHAF1B, CIC, CIRBP, CNDP2, CNR2, CNTNAP1, COPS5, COPZ1, CPD, CPNE3, CRELD2, CSPP1, CTNNBIP1, CTNND1, DAXX, DCTN1, DDX10, DECR1, DEPDC4, DGKZ, DKK2, DLG2, DMKN, DNM1L, DNMBP, DNTTIP1, DOCK4, DST, DUOX1, E2F8, EEF2, EFNA3, EGR1, EIF3B, EIF3G, EIF3H, EML4, ENPP2, EPHA10, FBH1, FBXO2, FEM1A, FLVCR1, FOSB, FOXA3, FUT1, GANAB, GBP1, GFI1B, GJA8, GNA12, GOLGA2, GRIA2, GRINA, GRP, GSPT1, HDLBP, HJURP, HRC, HYDIN, IL1R2, IL4R, IMPA2, IREB2, ITGB4, KAT2A, KATNB1, KCTD2, KIF20A, KIF23, KRT7, LARP4, LASP1, LMCD1, LMNTD2, LRRC45, LRRC4C, LRRK2, LSAMP, LZTFL1, MAEA, MAN2A1, MAP3K3, MAPK10, MCM5, MCRS1, MESP1, MIPOL1, MLXIP, MNT, MORN1, MRM2, MRPS18B, MTCH1, MTF1, MTHFD1L, MUL1, MVP, MYCBP2, MYLK, MYO1H, NANOG, NCAPD2, NFATC3, NFKB2, NOL6, NOL7, NUDT1, NUDT21, NUMB, NUMBL, OXNAD1, PDCD6, PDIA6, PDK2, PDLIM7, PER1, PER2, PHF3, PHKG2, PICALM, PIGX, PIK3C2G, PIWIL4, PLAG1, PLCB2, PLXND1, POLDIP3, POU2AF1, POU5F1, PPP1R9A, PPP3R1, PRMT1, PRODH, PRPF40B, PRPF6, PSMC3, PTK2B, PTPN1, PUF60, RAB3A, RAB5A, RBM5, RESP18, RNASE11, RNF20, RNF217, RPH3AL, RPL34, RPN2, RPS14, RSBN1, SBDS, SCYL2, SDF4, SEC14L1, SEMA4D, SENP1, SERPINA5, SESN2, SFTPD, SH3BGRL, SHARPIN, SHKBP1, SLC17A7, SLC30A6, SLC3A2, SLC44A3, SLC4A5, SMTN, SNRNP200, SNX19, SNX8, SP2, SPOCK1, SRPK2, SSTR2, ST18, STK11IP, SULT1B1, SYF2, SYTL1, TAF15, TDO2, TEAD1, TENM2, TMBIM6, TMEM208, TMEM71, TMPO, TNIP1, TNRC18, TNRC6C, TOP2A, TOR1B, TRAIP, TRIM35, TRIP10, TYK2, UQCC4, VCPIP1, WDR74, WRAP73, YAE1, YTHDC1, ZBTB35, ZC3H12A, ZNF324, ZSWIM3, ZSWIM6

Column: 13059_2023_3087_MOESM17_ESM.docx-1-Oncogene_CancerMine
Caption: The review history is available as Additional file **17**  Additional file 17. Review history
Genes (5): FLCN, FSIP1, KDM6B, LMNA, MITF

Column: 13059_2023_3087_MOESM14_ESM.xlsx-Enhancer_targets-Unnamed_4
Caption: annotated the 200 target genes linked to these essential enhancers (Fig. 4a, Additional file **14**)  Additional file 14: Table S13. Target gene annotation and supporting evidence functional enhancers in melanoma
Genes (38): ARHGEF2, ARIH2, CDK8, CRK, CRX, EGFR, FRMD6, GPR35, GPR4, GRIN2A, IGF1R, ITGB5, KLF6, LCK, MAP3K14, MAP4K4, MCF2L, MITF, NF1, NF2, PDXP, PGD, PIK3R2, PPP1CA, PTEN, SMARCA4, SMARCB1, SMARCD1, SPRED1, SQSTM1, TADA3, TAF5L, TAOK1, TFF3, TNFRSF13B, TYRO3, UBE2F, YAP1

Column: 13059_2023_3087_MOESM14_ESM.xlsx-Enhancer_targets-Unnamed_8
Genes (27): CIITA, CRK, CRYBA1, DAPK3, EGLN2, ELL, FSIP1, HEXIM1, HEXIM2, KLF6, LIF, LIMA1, MAFF, MAP4K4, MCF2L, MIA, MRPS17, NF1, OSM, PAPSS2, PLXNB1, PTEN, TARDBP, THBS1, TRIM7, TYRO3, YAP1

Column: 13059_2023_3087_MOESM14_ESM.xlsx-Enhancer_targets-Unnamed_12
Genes (20): ARL6IP5, BIRC2, CUL4A, DFFA, EVI2A, GNG2, KLLN, LARP4, MEF2A, MGA, MTFP1, PFKP, PPP5C, PTBP1, RAB17, SNED1, YWHAE, ZNF121, ZNF780A, ZNF823
